Source: Rummagene, which extracts columns of genes from supplementary tables. Genes are given as human symbols even where the study used another organism, and not in the table's order.

Genes (17): ASNS, C1GALT1, CENPV, COL28A1, DLX5, DLX6, GLCCI1, ICA1, LRRC37A, MIOS, NXPH1, RPA3, RPL17, SDHAF3, SLC25A13, TAC1, UQCR11
Column: pgen.1004257.s003.docx-0-Gene_Symbol
Caption: Located within the interval defined by the genome-wide association study are 21 genes (**Table S3**)  Genes located within associated interval on chromosome 14. Genomic locations are based on the Can Fam 2.0 assembly and refer to chromosome 14 base pair locations. Genes listed were identified using the UCSC genome browser RefSeq gene annotation track.(DOCX)  Click here for additional data file

Paper: PMC3974639
